Source: Rummagene, which extracts columns of genes from supplementary tables. Genes are given as human symbols even where the study used another organism, and not in the table's order.

Genes (14): ABCA1, AGER, APLP2, CSNK1A1, CSNK1D, CTSD, GSK3B, IL1B, LRPAP1, MAPT, PRKCB, PSEN1, SOAT1, SOD2
Column: JCP-234-14377.nxml--A_Controls_vs_ED_head_trauma_patients
Caption: test shows a statistically different expression between the two groups in 15 genes (Table **2**)  Analysis of Gene Expression of Participant PopulationsGeneABCA1AGERAPLP2CDC2CSNK1A1CSNK1DCTSDGSK3BIL1BLRPAP1MAPTPRKCB1PSEN1SOAT1SOD2

Paper: PMC6478516
